Gene lists read by software from the paper's tables and supplementary files (Rummagene). Names were converted to human gene symbols, whatever the organism studied; row order is not kept.

Genes (12): ABL2 BRAF BTK CD79B ETV6 FOXO1 MYD88 NF1 NOTCH1 PIM1 TBL1XR1 TP53
Column: MCS006283Kim.nxml-Table_1-Gene

Paper: PMC10815299
